Paper: PMC11642161
Gene lists read by software from the paper's tables and supplementary files (Rummagene). Names were converted to human gene symbols, whatever the organism studied; row order is not kept.

Column: jcm-13-07159.nxml-Table_4-StudyBiomarker
Genes (14): AHNAK, APC, BLCAP, CALN1, CDH1, DAPK1, KRT8, NACC2, PTK2, PTPRN2, RASSF1, RSPH9, TIPE3, TWIST1

Column: jcm-13-07159.nxml-Table_5-Biomarker_Targets
Genes (26): APC, CCL5, CDK4, CDK6, EGFR, FGFR3, GLO1, HRAS, ITGB5, KCNN3, MAP2K1, MDM2, PLOD2, PRC1, PROX1, PTEN, PTPA, SMAD3, SMARCA5, SNAI1, SOX4, TERT, TP53, UBE2I, WNT5A, WNT7A
